Paper: PMC7907195 (part 1 of 3)
Source: Rummagene, which extracts columns of genes from supplementary tables. Genes are given as human symbols even where the study used another organism, and not in the table's order.

Column: 41598_2021_84058_MOESM6_ESM.xlsx-Diff_genes_heatmap_Sr_CDX-AD_MS-Ensembl_ID
Caption: Supplementary Information 6
Genes (2198): EMCN MAGI2 AGR2 CLDN1 RAD54B SCARA5 GHR PANX2 ISM1 CAVIN2 GPX3 ZNF606 WDR62 ARHGAP44 PTCHD4 CDS1 PCK2 P2RY11 TGFB2 NUTM2B SIM2 ZNF572 KRTAP2-3 PKP3 CCNF ZNF334 TDRD1 LENG9 DCLK2 ERN1 STKLD1 FOXG1 RUMY2 EPHB2 CGB5 XPNPEP2 RAD51AP1 ARHGAP11A PLPP1 PDGFD SGCD DAB2IP RASL10B PRRT1 CARD10 LHX9 KNTC1 SLC38A4 ADAP1 ST6GALNAC6 PTPN3 B3GNT3 KPNA2 WNT11 ADRA1B TDP1 PNMA8B PROS1 NDC1 FBLN5 DLGAP5 CXCL14 THSD7B MYEF2 F11R KIF21A RUMY4 CDHR3 ID1 HS1BP3 NAPEPLD FRMPD3 DLL1 BRI3BP CYBRD1 GPR68 CENPN CLEC3B SCART1 OSR2 TRIM47 NT5DC2 MFAP4 DNASE1L1 SHTN1 ITGA6 ST8SIA1 CTH ANO3 CEP55 CHAC1 FGFR2 ELFN1 KIF20A SPINT1 NEURL1B MMP11 TMPO PFKP PLIN2 COL5A1 CLTCL1 LRRC32 LPAR6 NEU1 SLC38A11 MIF NYNRIN HS3ST3A1 BFSP1 HRCT1 TPD52 GAL3ST4 PARP12 MMP16 HAS1 S1PR3 RHOB ROM1 EFEMP1 RGS17 ORC1 C1orf116 GINS4 PTPRR FOXD1 LDLRAD4 LIN7A HTR2B RILP MAP3K9 IGF1 LAD1 RAB3IL1 LMO4 COL8A1 NUSAP1 GRAMD4 TNS4 MYBL2 BDKRB2 ROS1 VSIG10L PTGER4 IL6R ACKR3 CALHM2 ZBTB4 CCDC138 LRRC59 TREX1 DOCK10 PTPN20 DENND3 SPTB GPAM FANCD2 S1PR5 IQCN H2BC6 C7orf25 CEP128 MFAP3L UGT8 TMTC2 TGFB1 ZFC3H1 GRIN2A GEM ADAMTS12 EGFLAM ABI3 FAM107A PLAC9 STAMBPL1 TRIM7 ARAP1 SPAG5 INMT AKAP12 CENPV ECM1 KIF22 RAD18 TNFRSF13C LRRC37B RHBDF2 NALCN GLB1L2 ADD2 LIPE TMEM255A PRR15 FANCA FAM43A GSAP CCDC136 MAL2 EPB41L5 TNFRSF14 MYRF PDE11A AFAP1L2 CLGN PADI2 PODN HOPX DVL2 PARM1 CYB5R2 SYN1 CDH5 CD248 SCIN FOXP2 PSRC1 USP9Y CDCA7 P2RX7 THSD8 CFHR1 CELF2 NAGLU OSBP2 RNLS SERPINB2 BTBD8 CIP2A SLC16A4 TNFSF10 BRCA2 MAP6 SLC19A2 ABRAXAS1 PTGIS HIVEP3 PLEK2 H2AZ1 DHCR24 EPPK1 OAS1 ASF1B CHD7 LPIN1 PCDH7 CYP4V2 ID2 GLMP CCNB1 SHCBP1 ADGRF5 FHDC1 PLA2G4A IDH1 CLU CPZ LSS ATAD2 KNL1 SORCS2 TMEM132A TIMP3 NFKBID AMIGO2 VWCE ALS2CL TBC1D8 CCDC85C ZFYVE28 CCIN CENPU SBSN FADS2 B4GALNT1 LFNG NLGN3 MUC4 SEMA3D CDC6 ETNK2 PLPP4 PPFIBP2 ITGA5 NFE2L3 HMOX1 ATOH8 DNASE2 SPICE1 KCNJ2 NR2F2 SMOC1 NR4A1 LRRIQ1 MND1 ARRDC3 MELK CLIC3 SERTAD4 VASP LITAF CCN3 CENPO NPC2 ATP10A GSTM3 COMP PCNX2 UCP2 TP53INP1 MTBP STAT2 NKAPL SGO1 CHN1 E2F8 MEST TSGA10 RTL9 LIN9 FRMPD1 CCNG2 CLCNKA ARL6IP1 CYP27C1 SPOCD1 ATAD5 HMGCS1 LURAP1 CYP51A1 BCAM PHACTR3 MIEF2 RFC3 ADTRP LMNB1 ARHGAP26 TMEM51 C19orf33 NEK7 RECQL4 M1AP ENOX1 ZNF33B SLC16A14 TRIM73 GPRASP1 ZNF790 SPATA18 RAB39B HMGCR CYGB GM2A UBALD2 DKK1 SEMA6B VEGFC PNPLA7 DOCK11 SLITRK1 SGIP1 ARG2 LGI2 GCH1 APOD KIF26B PNPLA4 LOC102724428 TACC3 SLC5A3 GJA3 SLC1A3 BRCA1 SPTLC3 SLCO2A1 POPDC1 ITGB7 GRB14 BDH1 RIMBP3 TMT1A IL17D MTHFR UBE2C HAUS8 JAG1 CERT1 USP53 PDGFA PHEX SYK RHBDF1 KCNJ15 PDZD7 CYS1 TRIM6 HECW2 TNXB PRC1 PTPRU SYNPO CSRP1 DMKN ACAT2 CENPE GNPDA1 SLC1A7 SDR42E1 CENPF PTGER2 IL32 SLC27A3 TNFAIP2 MANSC1 TNNT3 OAF TMTC1 LPAR1 CD68 VWA1 PRSS21 TNFSF13B FBLN2 HROB ADAM19 FGL2 SLC1A2 C1orf56 ADAMTS6 CLMN MUSK PDK1 TLR3 UBE3D RAET1E LIFR MT1E NDC80 ZNF93 APOBEC3B BAMBI AKNA CDK15 SEMA3A RAP1GAP2 EDN1 LZTS1 MACC1 PPP1R13L EMILIN2 ESM1 CCDC120 OSBPL6 CDK2 PTTG1 LTBP2 SLC37A1 DHRS3 GALNT13 ZNF226 PYGM SH3BP5 UCN2 TRABD2A RAD54L KANSL1L MYOCD WWC1 TCF19 TSPOAP1 VEGFB TRABD2B RAB11FIP1 FOSB POTEE TPP1 CENPA CNIH3 PLCB4 COL7A1 SPTBN4 ELFN2 RTKN2 TIFA C2 SPC25 MAP7D2 SERPINB7 SPDL1 TRPV1 HYAL1 VAMP5 CD34 GBP2 OPCML MT2A DLGAP1 SPAG8 TBC1D3L BCAS1 BLTP3A PLEKHA6 SASS6 ZFP14 CLDN11 ANGPTL4 FGFR3 ARHGEF5 LRRC75A PCDHGA10 LGALS3 RAB29 CCN2 PTPRO CLIC2 THNSL2 NLRP2 ARMCX1 FRMD5 ZNF169 SYT15B PARPBP GPER1 ARMH1 RAMP1 ITPR1 OMD TTK LRIG3 MTMR2 GSG1 P4HA3 DNAJC9 MCM10 SYT11 IFFO2 FNDC10 CFAP57 MKI67 KIF2C CKS1B GLIPR1 FOXS1 PLEKHH1 RNF152 RAI2 RAB13 CNTN3 FEN1 ADH1A TGFBR1 DNAJC22 CDC20 GPAT3 ABCA10 VPS13A AMZ1 SH2D5 TFAP2A KIF11 CDCA8 VSTM2L TRIM58 SREBF2 GALT SNURF HSD11B1L ACTG2 MAN1C1 MGARP ADM ENTPD1 MTURN MEOX2 ABCC1 ANKRD33B THTPA OSBPL10 CEMIP2 SDC1 KIF15 UBE2L6 TAMALIN FADS1 VWF IQCK C5orf34 CAMK4 L2HGDH PYROXD2 SLC2A5 CRIP1 TGFB3 CCL2 HR RAB27A MCOLN3 LYNX1 KIAA1549 SFN IL1B YPEL2 HEXIM2 CHSY3 KIFC1 GPNMB DHCR7 TRAK1 MYH14 KIF1A XRCC2 TOP2A H2BC21 HIPK4 CENPK KIF18A NR4A2 FBXO48 SLC14A1 DDX3Y CENPH DRP2 CAMK2N1 HLA-DMA MUC20 NCF2 PCDHGB7 FASN LBX2 SLC17A9 DIAPH3 GREB1L PEX39 BDH2 IFFO1 LSP1 FHOD3 ULBP2 SULT1A3 ASB1 SINHCAF RARG ESPL1 DTNB NUTM2D LRP3 PCED1A NOTCH3 LRRC17 BMF SMAD9 LSR KITLG NQO1 NXPH3 CDCP1 HSD17B14 NBPF3 LTBP1 MARCHF3 PTGES RTN4RL1 CHTF18 IGFBP7 CDKN2A HTRA3 SLC9A9 HMSD FLRT1 C5orf46 SLC39A8 HRH1 ACKR4 SH3KBP1 ZNF345 PYGL ADAMTS14 FLT1 SLIT3 CEMIP NEK2 C11orf52 NEDD4L STK38L HSPA5 FKBP5 IL6 AUNIP TRANK1 PCDH10 HBEGF PPL ZNF471 RASSF4 PDSS1 MAD2L1 DUSP8 HSPA13 CYP27B1 DTNA BUB1B EEF1A2 CNNM1 CDH18 PRKCH OLFML2B PLA2G4C GPT2 TSPAN2 C3 ZNF521 CLCN6 TCP11L1 ATP9A SOCS5 AKR1C2 PLAC8 MCM8 SYNGR1 PSG4 SVIL FGF16 KCNT2 TEDC2 COL4A2 C1RL RGS3 DNM3 CHI3L1 PRICKLE1 SQLE FRK COLEC12 HAS2 RDH10 JPH2 GNGT2 SCMH1 KRT19 DCLRE1A CD9 SLC6A17 RILPL2 TRIB2 ALDH1A2 DNAH10 POLQ DYRK4 TSPAN11 SYNGR3 GYPE COL1A1 ABCA9 DDX21 UAP1L1 HMMR C1QTNF3 ADD3 DNAI3 CDC42EP2 ST3GAL1 TGFBI ABAT ARHGAP27 CA5B UAP1 PLAAT4 TICRR MSN CDH13 ARVCF JPT1 CTSC FANCI TMEM200A DGKI CRYM PSORS1C1 FBN2 ZNF154 CCSAP DCN KCNH1 CXCL6 PSG1 ARL4D SLC25A45 CYP1B1 UBA7 DTL BMERB1 LOXL3 FMO4 PPFIA4 SCN1B IRS2 SERPINI1 CAVIN4 IRX3 IDI1 H2BC12 ARHGEF4 IGSF10 CCDC69 TRIB3 JUP AXIN2 DNAH5 ITGB3BP S100A1 GPR153 MYO1F PCSK1 SCPEP1 SOX8 KCND2 ZNF215 KIF20B PCDH1 MYH11 FNDC5 CENPI A4GALT ST6GAL2 RAPGEF3 PALM GPRASP3 CDO1 LOC102724560 CSTB KLF4 TBKBP1 ZNF425 ITGA11 SNED1 SSR3 SKA1 CLSTN2 TTC9 MB21D2 ACTN1 GOT1 E2F1 LMO2 SLC16A3 IDUA ADRA2A PDZRN3 SERPINE2 XG COL4A1 RAET1G WDR81 KCNK1 DAB1 MEGF9 ANLN CD109 BAIAP2L1 SFRP1 ZFP36 ZNF514 IVNS1ABP HACD1 MACIR GJC2 PITX1 BLM ERFE IGF2 SUV39H2 TMEM170B CKAP2L A2M SEZ6L2 ERG KCTD14 LUM GMPR BMP6 ZWINT ZGRF1 ANO1 GOLGA6L9 SATB1 MSC SDCBP DNHD1 ALDH1B1 CNPY4 ANXA8L1 CTNS MPP7 CDON PPP1R14C HACD4 IFIT1 ATXN7L2 NEB ADA2 CORO2B HAPLN1 CSNK1A1L PCDH18 ACTC1 MFSD2A SAMD11 SLC44A2 PCDHGA4 LY6K SULF2 ZFTA H2AC25 TMEM119 DACT3 NBEAL2 GLI1 SLC31A2 ZFP28 MAB21L3 EHMT2 CHRDL1 ACVRL1 SEC11C DNA2 MECOM SPTBN5 PLS1 POC1A SRPK3 CCDC163 PKP1 TGFBR3 HERC6 CHAC2 TPM1 SEMA6D DIRAS3 RHOU CTHRC1 ANO2 FANCM PCDH19 FBXO5 SELENOP JAZF1 SCLT1 USP51 MBOAT2 LPCAT3 CRIP2 TFPI2 C8G SNX21 TSPAN13 MEIS2 DHX58 HSD17B7 ST6GAL1 SLC40A1 SH2D3A ATP13A2 ANKRD29 KLF5 TRIM59 PLCH2 FOXN2 TESK2 SPNS2 PDLIM3 JAKMIP3 MTUS1 PCDHB2 ADGRE5 ZFP36L2 COL4A5 EPHA4 UBE2S RTL5 EPGN EME1 CTSK SAPCD2 PLEKHA7 CSF1 TMEM35B SLC45A3 IL16 CPED1 TET3 NCAPG LCP1 TMEM59L TPX2 SYBU TXN HPSE TMEM171 PLXNA4 SLC6A4 NETO2 NES CBX7 PRKG2 CALCOCO1 DAW1 GALNT12 F2RL1 F3 KRT7 TFPI ACTA2 NMB TRPC4 FGD4 FZD1 H2AX CELF6 FBXL2 PKDCC PRX ZMAT1 ZNF85 LXN DYNC2H1 DBNDD2 GALNT6 MYCBP DMD ABCA6 RGS20 TUFT1 DNAJC12 CTSF BMAL2 ICAM2 CKB ST6GALNAC5 IGFBP5 F2R SLC2A6 MXD1 UPP1 DOCK4 N4BP2L1 COL6A3 PNPLA3 CD163L1 ANP32E RASSF2 SGO2 HASPIN LMO3 DENND2A PLCB3 INAVA EFNA5 RBL1 C1S NUDT14 RBM14-RBM4 FAM131B PLK1 PARD3B PLEKHN1 SLC25A10 PDXP TTLL3 TUBA1C PAOX EIF4EBP1 CENPQ PABPC5 CCN4 AKR1C3 PAWR LGMN SLC48A1 ELAPOR2 OXTR CCN5 KDM7A POTEF H2BC15 HEBP1 HOXB9 ADAMTS5 CCDC134 FAM20A SCN2A TRPV3 GDPD5 ABCC2 KDSR ZNF607 GPRC5B ROBO1 PRRT2 OSCAR GRIP2 IL1RAPL1 MMP1 XYLT1 CAMK1D ITGA8 NRGN LDLR ID4 TMEM26 S1PR2 TNFRSF1B DYNLT2 SCNN1D SEMA3C HACD2 COL9A2 TOX FLG ZBTB12 SLC7A7 SAT2 SWAP70 ZNF281 EPSTI1 H2AC6 ADAM33 PDLIM7 JCAD LYSMD2 WNT2 CREB5 OLFM2 MYEOV PRDM8 NPY4R2 IL13RA2 UHRF1 HYOU1 AGRN MPP2 MOK KIF5A GRIA1 PSMC3IP NOVA1 CTSS H3C6 ETV4 PYCARD MMP3 PADI1 THSD1 CEND1 B3GALT4 CAP2 OLR1 EZH2 ADAMTSL4 RSPO3 MAP3K12 DPYSL2 BRI3 BRIP1 LRP2BP NTNG1 ELOVL2 ACE AVEN PFKM STS RUSC2 MAN1A1 ANXA8 PRRT3 SPATA13 GSTCD WHRN NCR3LG1 IFI30 KLHDC7B HCFC1R1 ST20-MTHFS GINS3 LIF MATN3 PRR5L PDE4D KIAA0040 PDLIM1 OLFM1 PPT2 UPK3BL2 SORL1 GGCT ZNF385B MYH9 P2RX4 PKNOX2 TLCD4 PTGDS OXNAD1 DTX4 FAM167B OSR1 ZNF843 SMPD1 PDE1A MTFP1 PCYOX1 PELI3 APLP2 EMP1 CDH1 ATL1 PRCD DSG2 RNF122 CLDN7 COTL1 PBK CYCS CDC25C PRDM16 CNTN5 ARHGAP20 ANO4 PIR FRMPD4 BCL7A CNKSR2 HOMER1 DGLUCY PROSER2 FAM20C FUCA1 SLC17A5 SLC7A5 FLT3LG MCF2L HS3ST3B1 TNFRSF12A GINS2 COL5A3 VEGFA THBD TUBB2A FGF2 APBB1 STC1 FAM229A TUB NEURL2 NEIL3 HMCN1 PHLDB3 VSIR ASPHD1 ST6GALNAC2 KIAA1958 AREG FOS EGFL8 PLEKHM1 LTC4S ETV7 OMG ZCCHC24 STON1 STAT6 TMEM130 EIF5AL1 NUP35 SLC1A4 ANGPTL5 DDIT4L CARD16 ITGB8 CPNE2 PSG5 MZT1 SRGN FCGR2A TRIM61 PAPLN CKS2 DYSF CTSA BRSK1 LBHD1 LRRFIP1 CSRNP1 ASAH1 L1CAM EGR1 SLC12A7 SLC9A7 GALNT18 SACS TRIP13 MYPN ASPA VMAC OGN VEPH1 RAB7B ST6GALNAC3 FRMD6 TSHZ1 SGCA HFE PIK3R3 CSE1L AP1S3 HTR2A NSG1 SLC4A4 GDA PREX1 HSPB7 RTP4 ENC1 CCDC51 ZNF446 CD302 EPHA5 AMY2B FAM180B CFB CKAP2 SLC25A27 VAT1L ACSS2 REEP4 LMOD1 IER3 COL15A1 SNN ADGRF1 KCND3 LURAP1L PTPRN PLEKHO2 UGT1A10 MPZL3 CNST PPP1R14A FIBCD1 SLC6A15 TMEM169 MVD ZNF589 SEMA3E POLA2 HTR1F PSD3 DPY19L2 SLC8B1 WRAP53 MTMR11 PDE4B PTGS1 DCLK3 RDH5 TMEFF2 KIF23 KIAA0930 CYB5A ARL4C GAL PALLD ZNF395 MMP15 ZBTB1 SPC24 HS6ST2 TSPAN8 ZNF608 TNS3 ARRDC2 TPPP3 SLC7A2 CCNA2 SLC6A6 TFEB ITIH3 RRAGB WBP2 TRPA1 DBNDD1 TENM2 BMP4 ST3GAL6 PLEKHH2 INPP4B ELF3 ASAH2 NEFM SYNGR2 DUSP10 IQGAP3 STON1-GTF2A1L TMEM132B DKK2 FKBP1B FMNL2 VLDLR ZNF470 DOP1B HGF FAM234B FZD4 AOX1 PAPPA CMSS1 CGB7 DPF1 DPF3 NUTM2A PCDHGC5 TNFRSF9 SHC3 SPINT2 EDNRA RNPC3 EPHX1 SCG5 RFC4 TM6SF1 TLE2 GEN1 DCLK1 MCAM DENND10 PCED1B NME1-NME2 TRIM14 ACTBL2 SIPA1L1 CFI TNS1 SEMA4B APOBEC3F C11orf96 SYPL2 LIPH FAIM2 CAPN3 TDG GTSE1 SCRG1 POU2F2 TP53I11 GRK5 SEMA5A ITGB4 APOBEC3D ZG16B SLC7A8 APOL1 NRP2 PHOSPHO1 S100A14 CPAP CNN1 SLC15A3 NHS CXCL1 C11orf87 GPR137B NREP SLC4A11 DOCK8 ORC6 RCOR2 PSD4 ADAMTS3 PIK3IP1 CDCA2 MLLT11 HDIP1 AHNAK2 LSM11 ST14 EXO1 C18orf54 CDCA5 CXCL8 CD274 TMEM198 FOXP4 VCAM1 FMO5 C11orf71 NYAP1 SLC2A12 ANKRD13A MAML3 PCDH9 DOK1 AP1M2 RRM2 ITGB1BP2 SSC5D CFD FDPS EBF3 DLX3 MASP1 SGTB QPRT SMO MAP2K6 H1-2 JUN SKA3 IFIT3 CLSPN KRT18 TANC2 MVK SLC38A6 ARMC9 NECTIN3 SECTM1 ZWILCH WDR19 ADRA2C TPM2 UNC5B OR2W3 EVA1C ANKRD1 TRPM3 WASHC2A NPIPB9 KIF14 AKR1C1 RPS6KA1 DEPDC1 CDH2 PFKFB2 AGTR1 ZNF786 UBE2T FSTL3 KRT80 AQP3 HSPB2 PLCD3 ROBO2 CABCOCO1 FTL PDE5A ADAMTS15 WNT5B NUP210 CYP27A1 MYOZ2 NINL IGSF9B EZR BUB1 PRUNE2 SELENBP1 PTPRZ1 HEXB EDIL3 ADCY4 SMS CXCL5 NXPH4 TUBA1B SCG2 CREBRF ANKS1B RIPOR2 CCNB2 PRIM1 IFI44L LRRC61 ADH6 DPP4 TRNP1 SORT1 KIF4A EXOSC8 SACK1H SIK1 IL27RA SLC16A13 PLCL1 TUBB2B THRB DNER MTCL3 PLA2R1 PHYH MEDAG DHRS9 GCNT4 KRTAP1-5 GATA4 ENPEP SLAMF8 OAS2 NR1H3 JPT2 CRISPLD2 COL5A2 GDPD3 INSIG1 FRMD8 PTER SMC4 THBS2 MST1 PRPS1 MITF CYP2U1 FAXDC2 ICA1 CHRD BBS2 PBX1 ACBD4 TRAPPC6A CDHR4 TBC1D4 PLP2 NPAS3 BGN ENPP4 CDIN1 AURKB SERPINE1 GASK1B TAGLN LPCAT4 CALB2 CHD9NB PTK2B TMEM35A TSPAN10 GREM2 ADCY7 MST1R KLHL13 KALRN PCDHB7 CIITA KIF13B FLCN ANKRD24 SLC6A8 FBLIM1 PHKA1 NTM CTPS1 PPP1R3G PIP4K2C ZNF493 FAM13C CMBL ZNF284 COL14A1 ICAM1 SIM1 THBS1 MLLT3 ABTB1 BMP2 NIPAL2 WNT9A CDK1 GAREM1 PLCD1 FCGRT GGT5 KRT8 KIAA1671 NEXN ZNF367 ZSCAN18 ENPP1 KCTD7 KNSTRN SLCO4A1 ZNF671 PRR11 KIF18B RASL11A KCNE4 U2AF1 RNF144B MAFB ACSS3 PRSS3 WNT3 STAC CDH4 RCAN1 SEMA3B FANCB CHST6 SUV39H1 SIPA1L2 RACGAP1 DNAJA4 ZNF540 MYLIP IL33 RASD2 TGFA CD36 PNP KLF15 BTG2 C4orf46 C3orf80 SAMD12 TPST2 GSN ANKRD30B IL15 UBASH3B TNIP3 ECT2 EGR3 CTSL GSTM2 RASGRP1 DTX3 NUAK1 KAZALD1 PTPRE PLAT DES RSRP1 KCNG1 ARPC4-TTLL3 LRRC8B PLEKHA4 COL4A4 EMX2 ELL3 ANGPTL2 MTERF2 ACSF2 SHROOM2 CYP2S1 MYLK2 NATD1 SLC4A5 LRRC23 CDK20 TTC21A PLK4 DYNLT5 ELMOD1 TKT STX11 TMEM178A RPL39L EHF BIRC5 PKMYT1 CDC45 ZNF436 ATP6V1G2 JADE1 COL4A3 FANK1 DNM1 PLCD4 ADAMTS4 F10 PLEKHG4B IL21R DSP ARL4A AARD SCD LRRK2 SERP2 DDIAS SIGLEC15 SERAC1 GAS1 PLEKHA2 MMP7 ITGA3 PDGFRA DEPDC7 SCARB1 TAGLN2 C5AR2 IRF4 RNF32 PTHLH ADORA1 HJURP KCNS1 CD72 SLC2A1 JADE2 CAMK2N2 NRROS KLHL24 METTL9 HSPA1B DACT1 INSYN1 SGPL1 CELSR2 ESCO2 CDNF ADGRG6 THSD7A GAS7 IL7 SACK1D PRELP COL18A1 ZNF610 CASTOR1 CUTC INHBA CLDN14 TEDC1 TMEM192 BANK1 ZNF135 TCEAL7 ZNF418 NXNL2 DBF4 PTX3 CGN KIRREL3 CREB3L3 ACER2 PODNL1 TMEM25 SALL4 LMCD1 SAMD3 RGS2 VRK1 ECM2 PTPRB CH25H COL6A6 CHST15 SCARA3 MN1 FBLN1 IFIH1 LAMA5 TMEM140 ALPL WDHD1 BTN3A3 PLAUR VIT KRT222 WNK4 PTCH2 EFNB2 MGP SCN3A TRIM29 BHLHE40 MSMO1 PMEPA1 RPP25 GALNT5 HLA-DPA1 STXBP2 LYRM9 FRZB KIF24 ADGRD1 DBP ELL2 CDKN3 TCEAL1 GALNT10 FOXP1 CYP3A5 TGM2 PMAIP1 NUF2 MDC1 DEPTOR TNFRSF6B GDNF RENBP MMS22L PLXNB1 FABP3 MCTS2 CDCA4 NFATC4 CYP11A1 ORAI3 KBTBD3 LCN2 MTFR2 E2F7 TROAP TMEM184A CSF1R BARD1 ZGLP1 CYFIP2 CDCA3 CARD11 MOV10L1 OLFML1 TEK FAM149A SMAD6 DPYSL4 CERS1 EPHB3 STIL AQP1 CBLN3 ADAMTS13 C1R ZNF836 NMT2 KCTD15 NCAPG2 RNASEH2A PENK SERPING1 PPP2R2B BIVM-ERCC5 NCAPH CLCA2 MAPK3 ACCS NEDD9 CEP72 CGB8 HHEX NSD2 IRAG1 COPS4 ARHGAP6 RTL3 TRIL TIAM1 GOLGA6L10 METTL27 RASGEF1A PDK3 PCYT2 DCBLD1 GALNT15 PLEKHM2 SEMA6C PABPC3 TCN2 ALCAM LYN SYT15 FABP5 KIF21B CCDC110 ZCWPW1 IFIT2 NAB2 MYBL1 MT1X CACNG6 HS3ST1 SFXN2 P2RX1 HAPLN3 GRN SPP1 COL8A2 COL11A1 FHAD1 NECTIN4 RUNX2 CHSY1 VTN FIG4 DMRTA1 RIPK3 MTHFD2 CCDC74B AHRR ULBP1 ABCA8 MAMSTR CEACAM6 MAPRE2 TCF7 ESRP2 KATNAL2 CDC25A LRRC15 SPECC1 SPRY1 ETV5 DLC1 ZNF860 KIT SMIM29 KCNMB4 SVEP1 PER2 GCHFR SERPINA9 MME SEC31B IRF2 MRPS6 NPR1 NRG1 SPON2 FAM117A MPZL2 HHAT ARHGEF3 INHBE CNTN1 LOXL1 RARB LBH PKP2 B3GALT2 LGR5 PTK6 PDGFC APOL3 INCENP FARSB ABLIM1 TYMP TCF21 NUDT7 ODC1 UTY PLPP3 VAMP1 MAMDC2 ASPM SNX8 MICAL2 ASAP3 PDZK1 RIMS1 SLC12A8 TRAFD1 ADIRF RALGPS2 RRM1 PCDHB8 CSGALNACT1 SQSTM1 NHSL1 STMN3 NXN PLOD2 MAF IL11 PLA2G6 PAK3 RIMBP3C PLGLB1 SNX33 DEPDC1B INSC EEPD1 LGI4 ESR1 ABHD14A ITM2B TSHZ2 FBXO27 ZBTB46 SPIN2B ADH1B ADAMTS16 C1orf21 EPCAM LYPD1 POSTN SLC7A14 TRAIP STK26 IGFBP3 TNFAIP6 FDFT1 LRRC2 AURKA LOXL2 IGFBP6 NRXN3 PAMR1 FIRRM TMEM178B SNCAIP RUMY1 NDRG4 CPA4 ANK1 LRRN4CL PDCD1LG2 CPS1 TOR4A GPSM2 ZBED3 FOLR3 AVPI1 CPEB4 TAFA5 BLVRB BEND7 PMP22 TWIST2 MAP7 ASNS SPARC OLFML2A CASP1 USP1 SLC44A1 FBXL16 RARRES1 PTPRN2 VWA5A RUMY3 ESRP1 APCDD1L SLC38A5 ZSWIM4 PLB1 KRT34 IL34 EEIG2 NR3C2 IDO1 CDA CLCNKB FAM3C WASHC2C FXYD1 POLE2 NEFL TIAM2 ZNF415 GLB1L REV3L FN1 G0S2 ERBB3 FOXRED2 TPRKB FBLN7 CPT1C RAD51 BIRC3 SLC7A1 TMEM8B PGM2L1 ACACB HES4 MUC5AC EIF4EBP3 AMDHD2 XRCC4 ADHFE1 PVR CLEC2B SUSD2 CES4A BOC MIS18A OIP5 ERCC6L PCSK9 LY6E SH2B3 C2orf92 STX3 RAB27B WNT7B IL22RA1 ITPR3 SHANK2 KLF9 PIMREG LRIG1

Column: 41598_2021_84058_MOESM6_ESM.xlsx-Diff_genes_heatmap_Sr_CDX-AD_MS-Symbol
Caption: Supplementary Information 6
Genes (2186): PLCD4 GRN TMEM119 COL6A3 MSMO1 CDC25C TFAP2A TRIM61 ZNF671 TIAM1 RAD51 TCF21 NAGLU PPP2R2B DHRS3 ZNF281 ST3GAL6 VWA1 ALDH1A2 ASAH1 MAP7D2 GSTM3 RAD54L RRM1 SEC11C MTHFD2 TDG HSPB7 PRR5L CASTOR1 PTPRO CYP1B1 SLC7A8 AKR1C1 TP53I11 TNXB THSD8 POPDC1 DHRS9 POTEF SAMD3 BMP4 ST3GAL1 HS1BP3 SLC17A9 MVD PCNX2 ZNF470 PHEX GRAMD4 DNASE1L1 AGR2 HECW2 LPIN1 SPINT1 CDK15 HROB CEMIP TRIP13 IL27RA TSPOAP1 HEXB KIF2C CAMK4 PCDHGA10 HOXB9 SLC25A10 JPH2 TAFA5 GTSE1 NCR3LG1 RIPK3 KIAA1549 MEOX2 TRIB2 PRRT3 CSTB FOS CIP2A NPR1 SEMA3C G0S2 RSRP1 KIF18B TCF7 EGR3 SATB1 IGFBP6 RTP4 GOT1 CTHRC1 COL4A5 ITGB3BP TTK SYPL2 PRX ID1 NOTCH3 SEZ6L2 FADS1 ANO1 SIGLEC15 NRP2 MACC1 TMEM192 HRCT1 TMEM169 ADAMTS4 PLS1 IDUA RAP1GAP2 CTSC RILP CLDN1 C2orf92 PLCB3 CDHR3 NLRP2 INHBE NALCN IL7 PIR AMIGO2 COMP MPP7 RNF32 LBHD1 PSG4 SLC9A9 SEMA6D CTSS STIL POLQ EVA1C C8G LMCD1 RHOU CEACAM6 EFNA5 OAS1 OAS2 MXD1 PDE4D ENTPD1 KIF20B DBNDD1 CD109 HAUS8 AKR1C2 RPL39L ZNF493 LPAR1 FMO5 PBX1 AMDHD2 SERTAD4 MZT1 RHBDF1 ADAMTS12 KIAA1958 H1-2 LTBP2 PEX39 GALNT18 VMAC KIF24 ANGPTL5 CLIC3 ROM1 CCN5 CDHR4 PER2 PSD3 HACD1 RTL5 ITGB8 ZCCHC24 ANK1 ADH6 STK38L SACK1H B3GALT2 TROAP ELFN2 SLC4A4 SCPEP1 COL4A3 PAOX EPHB3 TLCD4 LPCAT4 PSMC3IP ZSCAN18 COL1A1 PPP1R3G PHYH CTSA TGFB3 ROBO2 C1RL ACBD4 JPT2 TRIM73 SNX8 METTL9 ARHGEF4 TBC1D8 CDCA3 CBX7 GCH1 LDLRAD4 SERAC1 NR4A1 KRT7 HR GPAM RAB29 TUB RUMY1 FKBP1B GYPE DKK1 MOK SPATA13 SMAD9 STK26 DEPDC7 VCAM1 CDH4 APLP2 KIT CXCL5 MGARP SCG2 CYS1 TMEM8B ST20-MTHFS FRK PODNL1 ECM1 CLCA2 TIAM2 FHAD1 NME1-NME2 IGSF10 CREB5 PBK MCM10 CLCNKA TPRKB SKA3 PRDM8 FNDC10 AHNAK2 NXN FRZB TTLL3 PLEKHN1 DKK2 FOXRED2 CD34 TRAK1 UBE2S EPB41L5 PGM2L1 THBD PCED1B APOD FOXP4 SGCA CCDC138 ACKR3 FAM167B CAP2 ARHGAP44 PDLIM3 EDNRA ADA2 UNC5B PLIN2 HMCN1 MSN TSPAN8 TRNP1 FAM180B B4GALNT1 TIFA ZNF418 ITGA6 CPAP ZWINT PTPRE HACD4 PYGM TRPA1 SLC1A4 EMX2 TNFRSF14 ZMAT1 MT1X CYBRD1 HLA-DMA OSR2 SEMA3D PTK6 KCNK1 LRRC23 CLDN7 ANGPTL4 ELFN1 PRUNE2 AGTR1 DYRK4 STON1-GTF2A1L PTPN3 CD302 E2F7 GJA3 PDGFC WDHD1 IL17D PDZK1 VSIR NCAPG2 C2 CLCNKB CD68 CTPS1 RGS20 CNTN1 CABCOCO1 GDNF PFKM INSYN1 SPAG5 SLC31A2 RNF152 HAS2 PITX1 ANKRD13A GALT CLSTN2 UBE2C SLC1A3 HMMR DYNC2H1 FAM20C ASAP3 PNMA8B CXCL1 ZNF607 SLC1A2 COL8A1 SORCS2 KNL1 SLC25A45 EMP1 SLC17A5 CPED1 TNNT3 NUAK1 NYAP1 ITGA11 TWIST2 REEP4 FCGR2A NCAPH FAXDC2 SLC2A6 CHST6 NUDT7 CDNF DIAPH3 SOX8 IGFBP5 SPOCD1 IRF2 TAMALIN CHSY1 DTX3 DMKN HAS1 MVK FBXO48 LCP1 DUSP10 KCNJ15 SLC27A3 LHX9 CDK20 VRK1 EIF5AL1 C19orf33 GLB1L2 ZNF436 DYNLT2 CYGB RIPOR2 VEGFB CCIN MAPRE2 GRIA1 SMAD6 DBF4 KCND2 LRRN4CL TRIM6 SREBF2 ADAM33 STS DNA2 EXO1 WDR19 HS3ST3B1 DLGAP1 NDRG4 STAT6 FKBP5 LYNX1 B3GNT3 AKNA MTBP ADGRF5 PRIM1 SLC1A7 UBE3D CLDN11 RAD51AP1 PCDH19 ZNF540 PSRC1 ECT2 MMP11 NFE2L3 APOBEC3D FOXP2 ACTC1 CYB5R2 BIVM-ERCC5 ULBP2 KCNS1 ZFYVE28 SH2D5 SNURF CDH18 TMEM178A UBASH3B SYNGR1 OAF HCFC1R1 TRAIP ENPEP HMSD PDE11A NKAPL COL7A1 LGALS3 EIF4EBP1 SPINT2 HS6ST2 MYEF2 DNAH5 EPHB2 ATXN7L2 NEU1 EEF1A2 FLG GRK5 CLDN14 CKAP2L AREG FGL2 ANGPTL2 APCDD1L GCHFR TMEM178B SPAG8 RGS2 PLA2G6 NXPH4 PKMYT1 TPD52 EDN1 C18orf54 ARHGAP6 TRPC4 KIF14 SCNN1D FAM13C PCDH9 CDC45 ERBB3 VEPH1 NUTM2A SEC31B LRRK2 RARG SLC40A1 SLC12A7 TNFRSF9 NXNL2 CGB7 KLF4 DEPDC1B CBLN3 NEURL1B FANCB OSR1 PRELP HERC6 RUSC2 RAMP1 EFEMP1 ATP6V1G2 CCDC136 CARD11 SLAMF8 MELK JUP HJURP JAG1 CCDC74B METTL27 JADE1 SLC14A1 DGLUCY CENPN MICAL2 CD36 SYK CKS2 ACTN1 ABRAXAS1 F10 IL21R OIP5 MTUS1 TUFT1 MLLT3 LXN KLF9 KLHL24 CGB5 PCDH7 PCDHGB7 PLGLB1 FADS2 IQCK PDZRN3 TGFBR1 CD248 SERPINI1 FLT1 RAI2 CCDC51 CGB8 CENPK CKAP2 NYNRIN FANCI TTC9 PCYOX1 DDIT4L ELL3 TUBB2A KRTAP1-5 VLDLR NPAS3 IL22RA1 CNIH3 P2RX1 CRYM ST6GAL2 KIF23 LRRC59 PNPLA4 IL1B H2BC12 GNPDA1 VWCE SLC7A2 JUN PTPN20 EFNB2 BRI3 MT2A SIPA1L1 GALNT6 OSBPL6 MYLIP BTG2 ERN1 BIRC5 FANCA EIF4EBP3 CRIP1 SLC38A4 NBEAL2 HIVEP3 DPF3 SLC8B1 KCNH1 BLTP3A AARD FRMPD4 SLC38A6 BHLHE40 PAPPA UBE2L6 ATOH8 KNTC1 ETV4 CIITA ACE MAD2L1 C1orf56 CELF6 TANC2 NRG1 LTC4S PLEKHA6 H2AC18 MMP3 TREX1 ZNF284 SPTBN5 GM2A KIRREL3 USP9Y CYP2S1 PTCHD4 RARB PDCD1LG2 CFD SLC2A1 VAMP5 SHCBP1 LITAF RNF144B ABCC2 SCMH1 KBTBD3 SAMD11 RTN4RL1 C1QTNF3 SNED1 PLXNA4 ZNF385B PTPRZ1 LYN MACIR OLR1 F3 TPX2 ERCC6L IGFBP3 PDSS1 VEGFA ID2 MAP3K9 CHI3L1 PPIAP40 SRPK3 WNT2 ZFTA HTR2A IL13RA2 MPZL3 CEP55 RASL10B CPNE2 CD72 FGD4 PTHLH ABTB1 KIF13B ANXA8L1 NES DPY19L2 KIAA1671 NEFM CLSPN BMERB1 BEND7 CSE1L BAMBI ANO2 LCN2 CPEB4 VEGFC DPYSL4 FGF16 KCND3 ZNF608 ANXA8 MTURN STON1 TFEB AURKA ACSF2 CHRDL1 TRPV1 NEDD4L INCENP CHSY3 REV3L MYO1F NECTIN3 H2AC25 LRRC37B ST6GALNAC5 ETV7 PLCD3 TENM2 DAB2IP SAT2 TRAPPC6A CELSR2 POC1A KIF15 LSR TDP1 TGFBR3 TRIM59 MAMDC2 CAPN3 CCNG2 CYB5A CDCA8 SVEP1 LDLR TMEM255A ICA1 RAB39B SYNPO RUMY4 IDI1 ARRDC2 FDFT1 RNF122 SLC48A1 ALDH1B1 RAET1E ACAT2 FZD1 LRIG1 OPCML ASPHD1 ATAD5 LRP2BP PLEKHA7 MCTS2 CREBRF TMEM132B SCARA5 MAN1C1 KIFC1 IFFO1 SLC6A4 IFI30 FLT3LG HGF S100A14 PARP12 MCM8 LOXL1 TAGLN CNN1 ADAMTS14 DMD CSNK1A1L RAB27B ESCO2 SLC16A14 RDH5 ZNF471 TSPAN13 VSIG10L COTL1 PLPP3 PCDH10 HAPLN1 ZNF860 SEMA4B SSR3 IRS2 SBSN FAIM2 LMNB1 TMEM171 UHRF1 TNFAIP6 SUV39H1 RECQL4 PIP4K2C PTGER2 CSF1 EZH2 CTAGE4 TRPM3 NUSAP1 ARPC4-TTLL3 COL4A1 FLCN SLC16A4 RILPL2 TSPAN11 COL9A2 FZD4 DCLRE1A SCRG1 C3orf80 MMP1 NPY4R2 BLM COL18A1 MRPS6 DACT3 SH3KBP1 PRRT1 ARL4A HS3ST1 TFPI2 ASAH2 ADRA1B RAB13 CA5B ADCY4 ULBP1 FHOD3 CALB2 LRRIQ1 CDK2 PPP1R14A IL1RAPL1 PABPC3 TOX PRICKLE1 EHF CYFIP2 EMCN PPP1R13L TRABD2A PTTG1 BMF H3C6 RAET1G LRRFIP1 MAP3K12 TCEAL7 KCNJ2 PDLIM7 PYGL RDH10 ITGB4 MASP1 RPS6KA1 SGCD TBC1D3L KATNAL2 CLEC3B WNT9A MTHFR PMEPA1 ZG16B TSPAN10 FABP5 TKT MYH11 ARL4C NOVA1 IL6 FAM20A COL5A3 PRKCH DOCK8 OGN CCDC85C CDS1 IVNS1ABP KIAA0040 ELOVL2 COL14A1 ESR1 RAB7B EPHA5 HMGCR L1CAM PROSER2 SLC6A6 KIF20A MAF ERG E2F1 LMO2 NR1H3 MAPK3 PARPBP PLEKHH1 AFAP1L2 TMEM26 PDK3 KDSR SSC5D MYOCD ACER2 CHRD GRIP2 TSGA10 CLCN6 TSHZ1 ESRP1 ATAD2 LURAP1 ZNF367 LBH PTGDS ARHGEF3 BCAS1 BDH1 RIMBP3C PTGIS TNFAIP2 SMC4 TRIM29 EPHX1 TRPV3 DTNA EZR TNS4 CACNG6 TMEM200A KCNMB4 GRB14 SPRY1 HS3ST3A1 PLEKHH2 NECTIN4 TNS3 POU2F2 PLCL1 ZFP36L2 CAVIN4 SYT11 UTY PCK2 MITF TRIM7 MAN1A1 WNT7B NEK7 ZFC3H1 ANKS1B EGR1 AKR1C3 DDX21 ZGLP1 RAB27A ZNF790 C11orf52 TEDC1 BTBD8 GREB1L EPGN TLE2 KRT8 PDZD7 THNSL2 SOCS5 GEN1 FOSB C4orf46 CNTN5 ENOX1 SEMA3A KIF4A RASGEF1A HSPB2 ARHGAP11A CRIP2 CRISPLD2 ACACB ZNF395 IER3 NUTM2B MAB21L3 ABLIM1 TYMP ITPR1 FBXL16 CYP4V2 SGTB SIPA1L2 DPYSL2 PTGES IQGAP3 LMOD1 LYRM9 YPEL2 DOCK10 FHDC1 NTNG1 CSF1R THBS2 CDC6 CENPQ EPPK1 HYOU1 WNT3 RRM2 MTERF2 CCNB2 OLFM1 SPTBN4 PFKP PIK3R3 ACTG2 LBX2 KDM7A BRI3BP PRDM16 CSGALNACT1 JCAD RBM14-RBM4 CD163L1 TNFSF13B APOBEC3F HMGCS1 RCAN1 BARD1 NR2F2 CCNF EPSTI1 CERS1 ALCAM OMD DNAJC22 XRCC2 RASSF4 CDH5 CENPO E2F8 COL4A4 GPSM2 SLC12A8 NPC2 TESK2 PLA2G4A SELENBP1 PRSS3 HBEGF RNASEH2A TGFA FOLR3 IDH1 NRXN3 SYT15 ZNF589 JADE2 CLGN PALM HOMER1 STXBP2 NEB CDON MPP2 GPX3 TMEM35B CDC25A KRT18 MMP7 PDE5A SLC45A3 SPDL1 RAB11FIP1 ITGA5 PRR11 PLAAT4 WHRN B3GALT4 TCF19 ARMH1 FOXP1 OXNAD1 KIF26B ZNF226 HSPA1B SPICE1 NMB KIF1A F2RL1 PARM1 TRAFD1 ANKRD29 MPZL2 ADORA1 IRAG1 PLK1 FIG4 GHR ZNF135 SERPINB2 OLFML2A GDPD5 PLEKHA2 CPZ BMAL2 A4GALT TEK ACVRL1 GSG1 SCIN KPNA2 NLGN3 FAM43A FMNL2 COL11A1 AQP1 NAB2 ZNF786 TMEM140 PCDH1 OLFML2B PVR CHN1 PKDCC TFPI LPCAT3 PTPRN ENPP1 COL5A2 DYNLT5 THSD1 GLMP GPAT3 S1PR5 HACD2 SIM1 CPS1 ADAM19 SYNGR3 PIK3IP1 FLRT1 S1PR3 TMT1A LAMA5 BOC PRKG2 KRTAP2-3 CCN2 SEMA6C JAZF1 RAD54B MFSD2A LSP1 IFIT2 TMEM184A CDK1 CDA NIPAL2 ZNF415 TMEM170B HSPA5 PLA2G4C KCTD7 RRAGB ADGRG6 DEPTOR CDCA4 SACS CENPI CHAC1 ARL6IP1 SLIT3 CCN4 ZNF446 ITGA8 PAPLN DOP1B LY6E CTSK PSG5 PCDHB7 SULF2 GBP2 ZCWPW1 ADAMTS5 MN1 MBOAT2 CEP128 TNFRSF13C DCLK3 WNT11 FAM131B KIAA0930 MOV10L1 THRB BCL7A BIRC3 THSD7B FNDC5 C1orf21 PADI2 SALL4 LYSMD2 GALNT10 AXIN2 ECM2 CAVIN2 PHLDB3 EHMT2 ESRP2 SCLT1 TAGLN2 ORAI3 LIN7A FSTL3 DTL GALNT13 SLC19A2 JAKMIP3 SECTM1 ACTBL2 KLF5 ADRA2A TDRD1 FBLN7 HAPLN3 HHAT CMSS1 AKAP12 C5AR2 DNAJC9 KCNG1 P4HA3 DHCR24 HYDIN STMN3 PTER CYP27B1 SGPL1 TNFRSF6B RUMY2 PLEKHA4 TOR4A MTFP1 CTSL KIF5A KALRN TRIM14 ARHGAP20 SLC9A7 ARG2 PROS1 ROS1 PDGFRA IGSF9B ESPL1 UPP1 DHX58 M1AP ESM1 WNK4 GPRC5B CFHR1 IRF4 ANKRD30B CFAP57 SERPING1 RAD18 ZNF836 C3 POLA2 PLA2R1 VSTM2L NEDD9 MMP15 ITGB1BP2 ST6GALNAC6 CDC20 ITM2B SPARC NR3C2 LGMN CDCP1 CD9 DBNDD2 BANK1 SMS ZBTB4 RPP25 STAMBPL1 GPR137B PHKA1 SMOC1 GAS1 PDE1A ADH1A EME1 POSTN EEPD1 SEMA3E NHS COL15A1 AHRR DSG2 IGF2 RASGRP1 NUP210 DLC1 BRSK1 IFI44L NDC1 NCAPG DPP4 TTC21A ANKRD1 ADD2 CDC42EP2 KIF22 IRX3 NRGN RTL9 RGS3 H2BC15 ABCA8 FRMPD3 CENPH GAREM1 CPA4 KCTD14 SLC7A5 PPP1R14C SCARB1 ZBED3 GPRASP3 TPM1 CSRNP1 SNX33 CALCOCO1 TCN2 BMP6 ICAM1 KCNE4 BMP2 DENND2A CYP11A1 PMAIP1 HYAL1 TCP11L1 PHOSPHO1 SLC15A3 BRCA1 SLC44A2 PDGFA MAMSTR ST6GALNAC2 GPRASP1 ZNF843 FANCM OMG NPIPB9 PTPRN2 SAMD12 AURKB PAWR PPFIA4 ANO4 COL4A2 FEN1 ACKR4 SRGN ADRA2C ATP9A P2RX4 VIT BAIAP2L1 SLC37A1 UBE2T SFRP1 FUCA1 AQP3 ACSS3 DNASE2 GLI1 RACGAP1 HSPA13 GEM KIF21A MDC1 SLC5A3 H2AC6 RNPC3 GINS4 TXN MUC20 AGRN CENPV DTNB CHD7 LY6K BDKRB2 CELF2 SLC7A7 DUSP8 INAVA RENBP PREX1 VPS13A S100A1 ACCS SH2B3 MAGI2 ARL4D SHANK2 CCL2 TOP2A IDO1 C5orf34 SLC16A3 SEMA5A PNPLA3 VTN CYP3A5 COPS4 ZGRF1 RIMBP3 ARHGAP26 PCDH18 A2M COL6A6 SLC16A13 PLOD2 CENPA KCTD15 NEK2 ZNF521 SCN3A DLGAP5 CARD10 TP53INP1 GLIPR1 CAMK2N1 LGR5 BGN PYROXD2 ARMCX1 ITGB7 PRCD STAC LRRC2 SLC2A12 DNAJA4 GSAP DDX3Y THBS1 MYOZ2 ABCA6 MEDAG TMTC2 INSC TGM2 LURAP1L TRIB3 ANO3 NATD1 CSRP1 IFIH1 SASS6 LIFR XYLT1 APOL3 ADAMTS6 CDO1 PDGFD TMEM25 CDCA5 HEBP1 ASNS MTCL3 CHAC2 GAL3ST4 LRIG3 PLPP1 PLCH2 HLA-DPA1 CMBL PCDHGA4 BDH2 UAP1 PLB1 COLEC12 SGO1 SULT1A3 RHOB ELF3 ZNF169 RTL3 PARD3B NEXN FXYD1 HTRA3 NSG1 CCDC163 F2R XPNPEP2 RALGPS2 FOXG1 LIN9 HSD11B1L AUNIP VAT1L WRAP53 CENPF FAM149A SDR42E1 TPP1 CDH2 DMRTA1 MIEF2 IQCN CNTN3 FBLN1 CASP1 UCP2 EGFL8 WASHC2C EGFLAM TBKBP1 NETO2 ZWILCH IL34 THTPA CENPU PYCARD CCDC69 ITIH3 SPON2 EPCAM FIRRM XRCC4 ID4 CORO2B SLC25A27 FABP3 FCGRT C5orf46 OLFML1 SMIM29 SHTN1 DENND10 DRP2 GPR153 MLLT11 FRMD8 NUTM2D FBLN2 OSBPL10 MFAP3L TMEFF2 NAPEPLD APOL1 TNFRSF1B DLL1 SERPINE2 ADGRF1 PAK3 PCDHB2 SNN ETV5 TMEM130 DNER CAMK1D CDKN3 EPHA4 TRABD2B SPATA18 VASP LRRC8B ST6GALNAC3 PFKFB2 GREM2 ALS2CL TPM2 PLAC9 RAB3IL1 ICAM2 POLE2 NR4A2 ZBTB1 TRANK1 KAZALD1 KRT34 MUC4 BUB1 PLPP4 ERFE ETNK2 N4BP2L1 FBXO5 KLHDC7B LRRC75A ZNF345 LMO3 PELI3 ANKRD33B GALNT5 ZNF334 NRROS SPIN2B AVPI1 DNM3 SNX21 ATP10A MYH14 MAP7 IGF1 TMEM198 HASPIN PLAT GSN CXCL6 ODC1 PCDHGC5 RSPO3 MCF2L SYNGR2 GDA MEGF9 SUSD2 LTBP1 DNM1 RCOR2 GOLGA6L9 HPSE WDR81 SERPINA9 ENC1 PADI1 HFE ADAMTS15 FBN2 HMOX1 ZNF215 LFNG PTK2B LRP3 TMEM132A FOXD1 PTPRR ST8SIA1 CALHM2 MYEOV SMO PALLD SH3BP5 SLC38A5 MAL2 RUMY3 ZNF606 FTL ZNF93 TUBB2B SFXN2 INSIG1 SAPCD2 FANCD2 GPT2 GNGT2 CXCL8 L2HGDH DOK1 CCNA2 PABPC5 LRRC17 ZFP14 ZNF610 SPTB LSS SPP1 MME FASN NEFL LOXL2 C11orf87 CDIN1 DNHD1 FANK1 LAD1 USP1 IFIT3 CGN RUNX2 PDXP TLR3 SELENOP NDC80 MMP16 RTKN2 LPAR6 PANX2 PLXNB1 LOXL3 KNSTRN KRT19 ZNF154 CDCA2 SCN2A PTGS1 PLCB4 PLEKHO2 MIS18A PTCH2 NEIL3 SWAP70 XG QPRT TPPP3 ENPP4 OSBP2 TRIL MAFB MUC5AC INPP4B GASK1B CLIC2 MST1 CLU FOXN2 PODN IGFBP7 PTX3 TBC1D4 AOX1 GPER1 KRT222 ORC6 SPTLC3 TUBA1C CCDC120 ANKRD24 DCLK1 MKI67 GSTCD SLC4A5 KLF15 P2RX7 PDLIM1 NFATC4 TET3 CCDC110 ZBTB12 PSORS1C1 PIMREG SLC4A11 HSD17B7 ACSS2 TPST2 CNPY4 DEPDC1 SLC44A1 NBPF3 ISM1 C7orf25 PPL ZNF514 U2AF1 CCN3 CARD16 CHST15 LMO4 RASL11A HTR2B ABCA9 ARRDC3 FRMD6 CD274 NTM OR2W3 IL6R UCN2 PCSK1 PTPRB SMPD1 NINL TNS1 GOLGA6L10 CCSAP EEIG2 PRR15 SORT1 UBA7 PSD4 TGFB2 WWC1 SIK1 PLK4 HRH1 IFIT1 SKA1 FAM117A CAMK2N2 SYBU ADAMTS13 MYH9 FRMD5 MEIS2 FARSB SNCAIP OSCAR APBB1 ITPR3 NUDT14 SYN1 THSD7A KIF11 UBALD2 TICRR CTH DCLK2 MMS22L SQLE LENG9 CFB DGKI ITGA3 TUBA1B PRC1 STX11 MYBL1 SLC2A5 EBF3 HIPK4 ASF1B GPR68 CDH1 CCDC134 DOCK11 DCBLD1 FGFR3 CYCS SACK1D GALNT15 EDIL3 HSD17B14 FAM229A NEURL2 TEDC2 FGF2 LSM11 MECOM PRSS21 ADGRE5 POTEE PCDHB8 SLC7A1 CDH13 SINHCAF IFFO2 KANSL1L PLAUR MTMR2 ZSWIM4 FRMPD1 KITLG ATL1 JPT1 VWA5A FDPS DHCR7 CUTC OXTR GINS2 MATN3 RBL1 MB21D2 CH25H HOPX STC1 LGI4 RGS17 AMY2B ARAP1 DBP PCED1A TSPAN2 EXOSC8 ARMC9 SVIL ADAMTS3 DTX4 ST6GAL1 PNP WDR62 FBXL2 MANSC1 TIMP3 C11orf96 ADTRP ADAP1 ANLN BFSP1 FMO4 CYP27C1 TM6SF1 MST1R TNIP3 ABCC1 NT5DC2 PNPLA7 PLEKHM2 WNT5B RFC3 DAW1 LGI2 BTN3A3 PMP22 MAP6 TMEM35A CPT1C KIF18A SGIP1 CKS1B BUB1B BLVRB TNFSF10 LRRC61 AP1M2 PCYT2 DSP DDIAS BRCA2 FOXS1 NMT2 CENPE ABI3 TRIM58 FAM234B USP51 BBS2 FBLIM1 SGO2 VAMP1 SIM2 TSHZ2 ADH1B TNFRSF12A FBLN5 ADM CLTCL1 SPC24 SCD LZTS1 HDIP1 NUP35 RASSF2 C1orf116 USP53 SLCO2A1 ATP13A2 COL5A1 FGFR2 SERPINE1 PRRT2 SERP2 TMEM51 CXCL14 SUV39H2 MEST TGFBI SLC39A8 FBXO27 HHEX IL33 LUM LIF DNAH10 GDPD3 GAL ELAPOR2 AMZ1 LRRC15 DCN ARVCF CEND1 KRT80 MIF SHROOM2 SLC6A17 ADHFE1 CYP27A1 S1PR2 GINS3 MFAP4 MYRF NSD2 TCEAL1 MGP FIBCD1 RHBDF2 BCAM PLEKHG4B PLP2 WASHC2A HTR1F UGT8 ADAMTS16 NXPH3 STKLD1 SEMA3B GGT5 GGCT ADD3 DNAI3 DIRAS3 MYLK2 CYP51A1 ABHD14A CEP72 PPT2 DACT1 SHC3 PENK PLAC8 ABAT MCOLN3 CLMN GSTM2 WBP2 PDE4B FAM107A HEXIM2 GALNT12 APOBEC3B MAML3 IL15 CTSF CREB3L3 PKP3 VWF CES4A PLEK2 ORC1 IL32 HES4 C11orf71 ABCA10 TMPO LIPH DYSF SFN CHTF18 SEMA6B ARHGAP27 PKP1 PKNOX2 FAM3C FN1 LYPD1 CNKSR2 SCG5 NUF2 AP1S3 CEMIP2 CFI MYBL2 PSG1 P2RY11 F11R CCNB1 AVEN SLC6A15 TACC3 MTFR2 INHBA ZNF425 SH2D3A CDKN2A INMT C1R NHSL1 PHACTR3 GMPR MSC PTPRU PPFIBP2 CLEC2B ANP32E ZNF572 RNLS ADAMTSL4 PLCD1 ZNF85 RASD2 CTNS DAB1 RFC4 SPECC1 DPF1 MYPN H2AZ1 TMTC1 GRIN2A SLC6A8 DNAJC12 MUSK DES SLITRK1 ELMOD1 MT1E UAP1L1 DVL2 ELL2 SCARA3 SDCBP RAPGEF3 KIF21B BRIP1 MAP2K6 CDCA7 PLEKHM1 CYP2U1 KCNT2 GCNT4 SLC38A11 H2BC21 SPC25 PTGER4 ZNF33B ASPM H2AX SLC7A14 IL16 DOCK4 PAMR1 GLB1L ASPA PKP2 SERPINB7 SDC1 DENND3 GJC2 CERT1 PRPS1 SCART1 STAT2 KLHL13 NQO1 ALPL PDK1 ADGRD1 NCF2 ASB1 CNST GAS7 SORL1 LRRC32 UGT1A10 ADIRF SQSTM1 MND1 MTMR11 RARRES1 ZFP28 IL11 PCSK9 CNNM1 EMILIN2 ST14 GPNMB NREP ADCY7 CKB SLCO4A1 GATA4 SCN1B ZBTB46 STX3 RIMS1 ACTA2 ARHGEF5 LIPE COL8A2 C1S MYCBP ROBO1
